Source: Rummagene, which extracts columns of genes from supplementary tables. Genes are given as human symbols even where the study used another organism, and not in the table's order.

Genes (26): ANXA1 APOA1 BCAN BMP2 CALR CENPU CNDP1 COL6A1 CRYAB CSPG4 FBLN1 FBLN2 FBLN5 GLA GNAO1 HMGB1 IL6 MAP2 MMP9 NNAT PEBP1 PGK1 PRDX6 TIMP1 UBA1 WNT4
Column: medicina-55-00412.nxml--Protein
Caption: [28]. Phosphoglycerate kinase 1 (PGK1) and Cofilin-1 (COF1) proteins were up-regulated in radioresistant astrocytomas (**Table 1**)  Regulation status of proteins identified by proteomic approachesCRYABPGK1COF1ALBUAPOA1SORCNTBB5PBIP1FBLN1FBLN2FBLN5MMP9TIMP1PEBP110 old peritumoral tissue7 young GB tissueNNATCOL6A1NG2ANXA1PTFRIL-6GALABIPWNT4GNAOCXL10BMP2HSP71A, HS71BPLF4S10A8S10A9FRILCNDP1BCANTRFEVATE1UBA1HMGB1MAP2PRDX6GDIR1VIMECALR1433ECAYP1

Paper: PMC6722920
